Paper: PMC5844476
Source: Rummagene, which extracts columns of genes from supplementary tables. Genes are given as human symbols even where the study used another organism, and not in the table's order.

Column: nihms816399.nxml--Gene; NIHMS816399-supplement-2.xlsx-Sheet1-Unnamed_1; NIHMS816399-supplement-4.xlsx-Sheet1-Supplemental_Table_S4_Somatic_and_germline_variants_in_autophagy-related_genes
Caption: patients with available WES and in 9/202 (4.4%) of patients from the TCGA cohort (**Table 1**)  Pattern of molecular mutations in the autophagy networkBCL2ULK4PPP2R2ARICTORMTORPPP2R3APIK3C2GPRKACBNOD2WDFY3PIK3CBATG2AWDFY4KIF1BSEC22BCDKN2AIPNLPIK3C2BPRKAG2RPTORSQSTM1GYS1SMURF1VTI1ATAB2TNFSF10LAMP2PTPN2TNFSF13BCOG8DNM1LHIF1AMLST8PIK3C2APRKAA1PRKAG1STAT3VPS11VPS33BDNM2WACATG14ATG4CATG16L1SUPT20HPPP2R2BPRKAA2USP10
Genes (47): ATG4C PIK3CB LAMP2 ULK4 ATG2A PRKACB RICTOR WDFY4 COG8 USP10 WAC TNFSF13B HIF1A STAT3 MLST8 TAB2 TNFSF10 XTBD1 PRKAA1 PRKAG1 PIK3C2A GYS1 VPS11 SEC22B PRKAA2 WDFY3 RPTOR SMURF1 KIF1B PIK3C2B NOD2 SQSTM1 ATG16L1 DNM2 PIK3C2G PRKAG2 PPP2R2B PPP2R3A ATG14 PTPN2 VTI1A MTOR SUPT20H BCL2 VPS33B PPP2R2A DNM1L

Column: NIHMS816399-supplement-5.docx-0-Gene
Caption: also reviewed extensively the literature to identify possible variants occurring also in other diseases (**Table S5**)
Genes (9): PTPN2 USP10 ATG16L1 WAC ATG4C SUPT20H DNM2 PIK3C2G BCL2

Column: NIHMS816399-supplement-3.xlsx-Sheet1-Unnamed_6
Caption: NOD2 (rs104895423, c.T662G, total allele frequency: 0.0006), and HIF1A (c.A1666G; total allele frequency: undetermined) (**Table S3**)
Genes (24): KIF1B PIK3C2B SEC22B LAMP2 NOD2 ATG4C TNFSF13B WDFY3 PPP2R3A RICTOR WDFY4 ATG14 PIK3C2G HIF1A PIK3C2A VPS11 PRKAG2 PRKAA2 RPTOR USP10 MTOR PPP2R2A ULK4 BCL2
